Paper: PMC9868042
Gene lists read by software from the paper's tables and supplementary files (Rummagene). Names were converted to human gene symbols, whatever the organism studied; row order is not kept.

Column: 10142_2023_969_MOESM21_ESM.xlsx-Table_S6-Unnamed_3
Caption: while MYC was the top-ranked one with 21 genes overlapping out of 34 (Table **S6**)  (XLSX 12 kb)
Genes (31): IKZF1, ELK1, E2F1, HOXC9, ZFX, FOXP3, SOX9, THAP11, CTCF, HOXB4, MYCN, TBP, ERG, MYBL2, TP53, SRY, PDX1, SREBF1, KLF1, ELF1, ETS1, TAL1, TF, SPI1, CEBPA, MYC, CREB1, KLF4, VDR, ZFP42, E2F4
